Paper: PMC6438700
Gene lists read by software from the paper's tables and supplementary files (Rummagene). Names were converted to human gene symbols, whatever the organism studied; row order is not kept.

Column: NIHMS977823-supplement-Sup_Table_14.xlsx-Table_S14-Table_S14_Reference-based_deconvolution_profiles_from_single_cell_RNA-seq_data
Caption: and created the regression calibration design matrix based on Houseman et al.45, shown in **Table S14**
Genes (219): TF, SLCO1C1, LUC7L3, SYNE2, STMN2, PMP22, NFKBIA, RPS3A, SCD, ZFP36, CLDN10, RPL36, CLU, ENPP2, NEUROD6, MOG, RPL41, EGR1, TOP2A, CKB, GABRA1, NRXN1, FOXG1, LRRK2, PDGFRA, FNBP1L, AIF1, RPL37A, C3AR1, NREP, CXADR, ITGB8, ATP1B2, TCF4, GRIA2, GABRB2, RAB31, CMKLR2, FOSB, AQP4, CD53, H1-4, SPARCL1, UCHL1, NNAT, SPP1, NHSL1, UBB, DUSP1, SCG5, OPALIN, HLA-DRA, SNAP25, TSPAN7, IL1B, PTPRS, RIMKLB, STOM, SRGN, SOX4, TMSB10, LIPC, FABP7, RFTN2, PRNP, SAT1, IFITM1, SFRP1, PLEK, SPTBN1, BEX1, FAM171B, DCN, MLLT11, ITM2B, MAP1B, RBFOX2, PON2, GLUL, TUBA1A, CFHR3, TFAP2C, ELOB, PSAT1, RTN1, EEF1A1, PLEKHH2, MAP2, APOLD1, TMSB4X, COL11A1, SYNPR, TNR, OLR1, TMSB15A, RPLP1, NUSAP1, CREB5, LAPTM5, TUBB, PER2, KLF6, GJB6, RGS1, TNRC6B, HSPA12B, ALOX5AP, PIP4K2A, RPS19, FGF12, CHST8, PMP2, EZR, CKS2, NEUROG1, SMAD6, CCND2, MEF2C, GYPC, LUZP2, TUBB2B, SATB2, KIF18B, VIP, S100B, CNP, QDPR, TROAP, GPR183, GPM6A, CD83, BMPR1B, CELF2, MT2A, DAAM1, SYT11, CRYAB, TMEM144, PTPRZ1, HMGB2, CENPF, HTRA1, SCG3, GAD1, CLDND1, KIF20A, CD74, BEX2, CALM2, VDR, NFIA, SOX11, FOS, F3, H3-3B, PLP1, UGT8, ANKRD36C, ATP1A2, GAPDH, TIMP3, ETNPPL, APOD, HSPA1A, VCAN, TUBB2A, SPARC, CLEC3B, SLC1A2, AGT, DPYSL3, NRIP3, DCX, CRIPTO3, STMN1, IFITM3, LGALS1, SPTAN1, GABRG2, CD99, AASS, CNDP1, KLF4, VSNL1, BCL11A, LHFPL3, ALDOC, GPR34, ANK2, ATP1B1, NAP1L3, VIM, ITM2A, CNN3, GJA1, RPL10, CLDN11, JPT1, SYT1, TACC1, H4C3, B3GNT7, HLA-DPA1, NCAM1, SLC1A3, FTL, CCK, CENPU, ERMN, UBC, SEMA5A, RNASE1, BEX3, A2M, HLA-E, SCG2, B2M, RPS18, SERPINI1

Column: NIHMS977823-supplement-Sup_Table_9.xlsx-Table_S9-Unnamed_2
Caption: with 556 DE features that replicated in the CMC dataset (33.6% gene-level replication rate, **Table S9**)
Genes (202): PANX2, ACVR2A, GABRA5, ACYP2, ZNF525, PPP2R3A, RALGPS2, KCNK1, L3MBTL4, FAM184B, ATRNL1, HMOX2, NOL3, NTHL1, AKAP11, SLC7A3, SEMA7A, HPSE2, SUPV3L1, RAB11FIP2, NEFH, PIH1D1, ETS2, SHD, ZNF483, ATG4D, PHC3, VPS9D1, ZNF780A, HOMER1, KLF5, SLC16A2, KCNA1, OTOS, PGM2L1, FBLN7, TENM1, LYRM4, PARD6A, JADE1, CMYA5, EPHA8, PTBP3, MGA, IKZF5, TINCR, DPY19L2, ELP5, ULK3, CBFB, FAM78A, TEDC1, CDYL, VWA7, HYCC1, SCN9A, RIMOC1, EPM2AIP1, TLL1, PEG10, ADAMTS2, PHIP, NOS2, GRIN3A, PTEN, SH3BP1, TSPAN2, B3GALNT1, ALDH1A1, HINT3, SLC25A33, MRM2, RAB27B, GPR55, TNFRSF18, ARHGEF28, GHR, HUWE1, TMEM38A, CCP110, RAB21, FAM135A, MICAL2, COL21A1, PALS1, SCN1B, PRRC1, GABRQ, LDB2, KANSL1L, PPAT, DCP2, NXNL2, CTDSPL2, NDRG3, KCNC3, IRAK1BP1, ZNF831, HRH3, FKBP14, G2E3, KLC1, ANKRD6, RSF1, AKIRIN2, ATG16L1, B4GALNT1, HR, MC4R, FASTK, FMNL1, GMFB, RIMKLA, FAM241A, TSPAN19, NEXMIF, MED28, MYO16, GALNT16, APBA2, SLITRK4, CLEC14A, IGFBP6, BID, CEP44, SYT12, RGS17, SESTD1, VAT1L, DNAH14, N4BP2, OLFM1, RNF123, RPUSD1, PIEZO1, PLA2G5, KLHL28, RPS3, F7, MIER1, ZNF638, IGIP, CNOT6, SLC26A11, TRPM2, MZT1, ACVR2B, RIPOR2, GXYLT1, MACROD2, SERTAD4, DNAJC24, FSTL5, ADGRB1, DPYSL3, EDN3, UQCRC1, NPAS2, RYBP, STAG2, KPNA5, TIMP2, GXYLT2, CXXC4, NAP1L1, PASK, ATRX, KCNN1, MLST8, FCHO2, PARM1, RLIM, KAZALD1, TMEM200B, RBMX2, SNRNP27, CORO2B, PGP, RADX, PABPC5, ZBTB41, FLYWCH2, DACH2, CYP2R1, TRAPPC6B, ZNF654, LRCH2, PCBP3, A2M, H2AZ2, GABRB3, CDK5, LOX, LRAT, SLC35F2, CA4, SYNDIG1, NABP1, KCNIP3, JRKL, GPR137, ABLIM2

Column: NIHMS977823-supplement-Sup_Table_9.xlsx-Table_S9-Unnamed_4
Caption: with 556 DE features that replicated in the CMC dataset (33.6% gene-level replication rate, **Table S9**)
Genes (202): RGS17, IRAK1BP1, ATG4D, CEP44, SLC16A2, FLYWCH2, KLF5, GPR55, RIPOR2, SLITRK4, EPHA8, HPSE2, LDB2, GABRB3, FSTL5, ZNF654, NAP1L1, KCNK1, CTDSPL2, LOX, VAT1L, ACVR2A, NXNL2, PGP, RIMKLA, AKAP11, HYCC1, TLL1, MED28, TSPAN2, PANX2, GXYLT2, KPNA5, DNAH14, PARM1, ZNF831, KCNN1, L3MBTL4, TENM1, MGA, MYO16, MRM2, B4GALNT1, SUPV3L1, NABP1, SLC25A33, GXYLT1, GHR, ELP5, F7, SLC7A3, RBMX2, SCN1B, ADAMTS2, A2M, DCP2, TSPAN19, KCNC3, GABRA5, PARD6A, FAM135A, JRKL, H2AZ2, FASTK, FAM184B, KCNIP3, PIEZO1, ZNF780A, LRCH2, VWA7, ADGRB1, ZNF638, NOS2, CDYL, TRAPPC6B, SCN9A, JADE1, ETS2, PGM2L1, ACVR2B, FAM241A, PTEN, CMYA5, HUWE1, FMNL1, RAB21, TMEM38A, PALS1, NTHL1, DACH2, ALDH1A1, RAB11FIP2, HINT3, KLC1, SESTD1, PTBP3, MLST8, TINCR, KAZALD1, NEFH, SLC26A11, PABPC5, IGIP, PIH1D1, BID, ULK3, ZNF525, CYP2R1, RLIM, ZBTB41, CA4, PASK, B3GALNT1, RADX, NEXMIF, GPAT3, EPM2AIP1, PPAT, NOL3, FAM78A, CBFB, GALNT16, NPAS2, SERTAD4, CCP110, COL21A1, CXXC4, CEP295NL, PEG10, FCHO2, IGFBP6, KCNA1, RNF123, SHD, DPYSL3, PHIP, PRRC1, RSF1, LYRM4, LRAT, HOMER1, STAG2, TRPM2, TNFRSF18, MICAL2, OTOS, ACYP2, RALGPS2, RPUSD1, N4BP2, PPP2R3A, HMOX2, GMFB, UQCRC1, SYNDIG1, APBA2, MC4R, OLFM1, NDRG3, MIER1, MZT1, RYBP, GPR137, HRH3, ABLIM2, ATRNL1, SEMA7A, CDK5, AKIRIN2, ARHGEF28, TIMP2, DPY19L2, RAB27B, TEDC1, EDN3, FBLN7, SNRNP27, PLA2G5, CORO2B, DNAJC24, ATRX, KANSL1L, SYT12, MACROD2, PHC3, HR, RPS3, PCBP3, CLEC14A, ATG16L1, RIMOC1, ANKRD6, KLHL28, ZNF483, FKBP14, SH3BP1, GRIN3A, G2E3, VPS9D1, CNOT6, SLC35F2, IKZF5

Column: nihms-977823.nxml--Gene
Caption: an additional five loci with eQTLs to features in two genes (totaling 15 loci, **Table 3**)  GWAS-significant index variants and eQTL associations, for those GWAS loci associating with only one or two genes following conditional analysis. *Formerly C10orf32CLCN3IntergenicCTNNA1SATB2GPM6AFAM53CNME5AC090568.2ATPAF2DRG2GOT2NDRG4STAT6AS3MTUSMG5SOX2-OTDFNA5AP003049.1FANCLAKT3SDCCAG8BRINP2CD46
Genes (19): SNORC, MRM2, AS3MT, LRRN3, NSUN6, FANCL, GIGYF2, NRGN, PCCB, TSNARE1, ZSCAN26, RERE, FES, TSR1, MAD1L1, SNX19, IMMP2L, SRR, LRRFIP2

Column: nihms-977823.nxml--Gene_1
Genes (19): FAM53C, CTNNA1, GSDME, AKT3, AS3MT, NME5, STAT6, ATPAF2, SDCCAG8, NDRG4, CLCN3, GPM6A, CD46, BRINP2, DRG2, SATB2, GOT2, FANCL, ATP5MK

Column: NIHMS977823-supplement-Sup_Table_8.xlsx-Table_S8-Unnamed_8
Caption: We identified FDR-significant eQTL associations to 51 risk SNP signals (of 106 tested, 48.1%, **Table S8**)
Genes (128): PCDHA9, ARL6IP4, IMMP2L, PCDHA13, FES, GIGYF2, SRR, AKT3, CTNNA1, PCDHB11, STAB1, PCDHA2, PRMT7, CYP2D7, MPHOSPH9, GOT2, CLCN3, ZMAT2, NDRG4, CHRNA5, NEK4, SF3B1, BORCS7, HARS1, KLC1, DRG2, PRR12, DND1, ITIH4, PCDHB8, PCDHB12, TSNAXIP1, GOLGA6L4, PSMD6, LRRN3, TCTN1, MAPK3, RANBP10, PHETA2, CENPM, TSNARE1, TOM1L2, PCDHA1, GNL3, DRC3, PSMA4, ATPAF2, ATP5MK, SDCCAG8, SMIM45, FANCL, SFMBT1, WDR55, THOC7, MTRFR, YJEFN3, SNX19, MAU2, OGFOD2, NRGN, BOLA2, ACO2, IRF3, L3MBTL2, WDR73, VPS29, TBX6, NDUFA13, GDPD3, PLCL1, KMT5A, C3orf49, VSIG2, NOSIP, NT5C2, GFOD2, STIMATE-MUSTN1, TCHP, STAT6, ABCB9, SNORC, HSPD1, GATAD2A, TMCO6, CD46, NSUN6, TLCD3B, TSR1, NGEF, SMDT1, SATB2, COA8, MAD1L1, FAM53C, ERCC8, MRM2, INO80E, PCDHA10, SMPD3, NDUFA6, MLH1, PITPNM2, AS3MT, APBB3, BRINP2, DUS2, LRRFIP2, PCCB, RERE, MARK3, SLX1A, WBP2NL, SPA17, NT5DC2, GPM6A, RBX1, XPNPEP3, NAGA, SRA1, RANGAP1, NME5, DOC2A, PCDHA8, SLX1B, TMEM219, CYP2D6, GSDME, PCDHA7

Column: NIHMS977823-supplement-Sup_Table_8.xlsx-Table_S8-Unnamed_9
Caption: We identified FDR-significant eQTL associations to 51 risk SNP signals (of 106 tested, 48.1%, **Table S8**)
Genes (130): ZSCAN26, CD46, PCDHB12, FANCL, NPIPB12, YJEFN3, NEK4, SRA1, WDR55, TOM1L2, GPM6A, VSIG2, TCTN1, NT5DC2, TSNARE1, CYP2D6, SPA17, GNL3, PSMA4, RANGAP1, GOT2, PLCL1, PCDHB11, TBX6, SMDT1, LRRFIP2, GIT2, ARL6IP4, C3orf49, DRG2, SMPD3, NDUFA13, PCDHA2, OGFOD2, IRF3, GOLGA6L4, RANBP10, FAM53C, CHADL, DND1, PCDHA13, ATP5MK, PCDHA9, SLX1B, XPNPEP3, CTNNA1, ABCB9, NRGN, PRR12, TMEM219, LRRN3, GFOD2, DUS2, CENPM, SNX19, RERE, PHETA2, NPIPB13, PCCB, PCDHA1, MAD1L1, PITPNM2, CHRNA5, BORCS7, IMMP2L, PCDHA10, SMIM45, NDUFA6, MRM2, HARS1, MAU2, AKT3, GATAD2A, PCDHA7, SRR, DOC2A, PCDHA8, SATB2, NDRG4, TSNAXIP1, STAB1, SFMBT1, PCDHA6, SDCCAG8, MARK3, MAPK3, WDR73, THOC7, TMCO6, AS3MT, CLCN3, INO80E, TLCD3B, NT5C2, STIMATE, NSUN6, KMT5A, GIGYF2, SLX1A, TSR1, COA8, RBX1, STAT6, NGEF, NAGA, FES, KLC1, ERCC8, ITIH4, PCDHB8, PRMT7, VPS29, GSDME, NME5, SF3B1, MPHOSPH9, SNORC, ZMAT2, NOSIP, ACO2, APBB3, XRCC3, BOLA2, L3MBTL2, ATPAF2, DNAJB7, PSMD6, MTRFR, BRINP2, HSPE1-MOB4
